Gene lists read by software from the paper's tables and supplementary files (Rummagene). Names were converted to human gene symbols, whatever the organism studied; row order is not kept.

Genes (5): C3 CFB CFH CFHR5 CFI
Column: gdz-2024-0004-0001-542354.nxml-Table_1-Pathogenic_mutation_variant

Paper: PMC11606624
